Source: Rummagene, which extracts columns of genes from supplementary tables. Genes are given as human symbols even where the study used another organism, and not in the table's order.

Genes (50): KRT8, FTH1, MYL6, ATP5MG, CHCHD2, UQCRB, NACA, COX5B, RACK1, EIF1, B2M, EEF1D, SERF2, COX4I1, ACTB, GAPDH, PFN1, IFI27, FAU, ELOB, GSTP1, UQCRH, S100A10, YBX1, PPIA, COX6C, ATP5F1E, TPT1, PPDPF, COX7A2, PTMA, EEF1B2, COX6B1, HINT1, COX7C, CFL1, BTF3, ACTG1, MIF, TMSB10, KRT18, TMSB4X, S100A11, EEF1A1, H3-3A, H3-3B, S100A6, FTL, TXN, UBA52
Column: CTM2-15-e70415-s002.xlsx-Signature_genes_of_MPs-TableS3_Meta_programs_MPs_signature_genes

Genes (52): EPCAM, MDH2, RPN2, CLIC1, ANXA2, PRDX4, PSME2, LAPTM4A, MGST3, HLA-C, LGALS4, LGALS3, CCT2, CLDN7, PRDX1, HSP90AA1, ATP5PB, ENO1, CD63, ACTB, CCT7, ARPC3, KRT8, GAPDH, ACTG1, ATP5F1A, PDIA3, ATP5F1B, KRT19, PSMA4, PPIB, SLC25A3, KRT18, ECH1, CCT5, ITM2B, TALDO1, UBB, CFL1, AGR2, PDIA6, ATP5F1C, PSMD8, PMP2, CD9, PSMB1, UQCRC2, MYL12B, HLA-A, PGK1, NDUFA9, TPI1
Column: CTM2-15-e70415-s002.xlsx-Signature_genes_of_MPs-Unnamed_1

Genes (53): ACTB, H2AZ1, PPIA, TK1, CDKN3, RAN, DTYMK, CDK1, TUBA1B, TUBB, RANBP1, KIF20B, TYMS, DEK, TOP2A, HMGB1, CKS1B, NUSAP1, HNRNPA2B1, CKS2, SMC2, CCNB1, PCLAF, HSP90AA1, MAD2L1, HMGN2, PTMA, PRC1, RRM2, UBE2C, PTTG1, HMGB2, CCNB2, TUBB4B, TMSB10, MKI67, PCNA, NUCKS1, KPNA2, UBE2T, TPX2, ZWINT, CDC20, PBK, PLK1, BIRC5, GAPDH, CCNA2, CENPW, SMC4, UBE2S, STMN1, CENPF
Column: CTM2-15-e70415-s002.xlsx-Signature_genes_of_MPs-Unnamed_2

Genes (52): DUT, RRM2, CDK1, PRKDC, USP1, CHAF1A, RNASEH2A, MCM7, BRCA2, MCM5, DHFR, PCLAF, ORC6, MYBL2, UBE2T, LIG1, SMC4, PTMA, DNAJC9, FANCA, TK1, GINS2, MCM3, RFC3, H4C3, ATAD2, CLSPN, TUBA1B, FEN1, ASF1B, STMN1, CENPU, CDC6, ESCO2, UNG, HELLS, PKMYT1, RFC4, CDCA7, UHRF1, TYMS, HMGB2, PCNA, CDCA4, SLBP, TMEM106C, DNMT1, RRM1, H2AZ1, TUBB, ZWINT, GMNN
Column: CTM2-15-e70415-s002.xlsx-Signature_genes_of_MPs-Unnamed_3

Genes (90): MKI67, PDCD5, KHSRP, MZT2B, PRKDC, UBE2S, MAZ, ACTN4, SNRPB, MYH9, HSP90AA1, TFRC, SDF2L1, LAGE3, LSM4, ALYREF, COPRS, GLRX5, NOP56, PGP, RAD23A, RBM26, HNRNPAB, MZT2A, TMA7, HNRNPD, CDK4, TXNL4A, PRELID1, MBD3, DUS1L, PTMA, CTBP1, MCM3, KPNB1, AGO2, SLC1A5, TOMM40, COX8A, EIF4G1, RANBP1, CD320, MAT2A, PPP1R14B, FASN, SMC4, HMGB1, MRPL12, EPHB2, FAM120A, SFPQ, MTDH, CD81, CCDC85B, CCDC34, BRI3BP, NDUFAF8, EIF3B, NUCLEOLIN, DEK, DNMT1, H2AZ2, NUCKS1, CYC1, HDGF, CENPW, SLC7A5, TFDP1, IRAK1, SNRNP25, TMSB10, DDX21, EIF3A, LARP1, RABL6, MLEC, H2AZ1, SIVA1, PIEZO1, ITGA6, ATP5MC1, SET, DTYMK, JTB, H4C3, CENPX, SIGMAR1, CLUH, TCOF1, LSM10
Column: CTM2-15-e70415-s002.xlsx-Signature_genes_of_MPs-Unnamed_4

Genes (57): C1QBP, HMGB1, SNRPB, MIF, LSM4, ATP5MC3, SLC25A5, ENO1, SNRPE, PPIA, TUBA1B, EIF5A, PFN1, RAN, HSP90AA1, PSMA7, NHP2, EBPL, CYC1, SNRPG, PTGES3, CCT6A, SNRPD1, SLIRP, HSPE1, PTMA, HSPD1, PA2G4, EEF1A1, NDUFAB1, TUFM, LSM5, GAPDH, SNRPF, NME1, TOMM40, CHCHD2, TXN, GGCT, HNRNPA1, YBX1, HMGN2, ACTB, NPM1, TMSB10, NUCLEOLIN, SERBP1, LDHB, ATP5MC1, ATP5F1B, SET, H2AZ1, RANBP1, HSP90AB1, CCT5, ACTG1, CCT2
Column: CTM2-15-e70415-s002.xlsx-Signature_genes_of_MPs-Unnamed_5

Genes (41): NUCLEOLIN, EEF1G, ATP5MC3, GAPDH, ARF1, NACA, BZW1, RAN, RAP1B, RAD21, CCT6A, GOLT1B, FTH1, PABPC1, PTGES3, UBE2D3, EEF2, YWHAZ, FAU, CNBP, CCT2, ILF2, EIF4H, SUMO2, HNRNPK, CCT4, HSPD1, MRPS35, PTMA, HNRNPC, PSMA6, STRAP, NPM1, ATP5F1B, PCBP1, EEF1A1, EIF1, LDHB, MLF2, YWHAQ, PERP
Column: CTM2-15-e70415-s002.xlsx-Signature_genes_of_MPs-Unnamed_6

Genes (48): S100A6, KRT18, FOS, KLF6, TMSB10, NFKBIZ, PPP1R15A, HSP90AA1, DNAJA1, UBB, UBC, JUNB, PTMA, DNAJB1, HSPB1, HSPH1, ATF3, EGR1, ACTG1, HSPA1B, RHOB, IER3, KRT8, BRD2, BTG1, FTH1, EIF1, NFKBIA, MCL1, JUN, ZFP36, NR4A1, ZFP36L2, IER2, FOSB, HSP90AB1, DUSP1, SQSTM1, H3-3B, ACTB, CLDN4, CCNL1, TPT1, BTG2, EEF1A1, ELF3, HSPA1A, SAT1
Column: CTM2-15-e70415-s002.xlsx-Signature_genes_of_MPs-Unnamed_7

Genes (51): CLEC11A, MXRA5, VCAN, ITGB1, VMP1, SERPINH1, EEF1A1, CST3, CD63, COL6A3, LRP1, DDX17, GOLGB1, FN1, FUS, WSB1, CTHRC1, TIMP1, FBLN1, PPIB, COL1A1, MRC2, ITM2B, FLNA, LUM, IGFBP7, LTBP3, MMP2, PPIC, COL6A1, PTPRF, CD99, PLXNB2, B2M, THBS2, PSAP, SPTBN1, SPARC, FBN1, EMILIN1, COL1A2, COL3A1, P4HB, AHNAK, TMSB10, RCN3, COL6A2, RRBP1, COL5A2, CERCAM, COL5A1
Column: CTM2-15-e70415-s002.xlsx-Signature_genes_of_MPs-Unnamed_8

Genes (53): FAU, SPARC, B2M, H3-3B, FTH1, ATP5F1E, GAPDH, S100A6, COL1A1, MMP23B, EEF2, COL6A2, PFDN5, EFEMP1, COL1A2, SERF2, DUSP1, ACTB, DCN, CCDC80, TMSB4X, EEF1A1, NACA, CST3, MYL6, LUM, TMSB10, CD63, C1S, ACTG1, SERPINE1, FTL, CALD1, IGF1, RACK1, EIF1, PTMA, OST4, BGN, H3-3A, CTHRC1, EEF1D, COL3A1, UBA52, RARRES2, CCN1, FBLN1, LGALS1, MGP, TIMP1, COL5A2, TPT1, VIM
Column: CTM2-15-e70415-s002.xlsx-Signature_genes_of_MPs-Unnamed_9

Genes (45): EIF1, OLFM4, LY6E, LAPTM4A, ITM2B, BTF3, SCPEP1, BRI3, TPT1, PABPC1, NCMAP, RCN1, LYZ, KRT15, B2M, GPX2, HLA-E, FTH1, IFI27, HLA-B, LAMTOR4, CNBP, PDIA6, BST2, PSMB9, CD74, IFITM1, ATRAID, ATP1B3, HLA-DRA, CUTA, CD9, H3-3B, SSR2, SPINT2, H3-3A, ZFP36L1, TMEM59, PTMA, COX4I1, HLA-C, SYNGR2, KDELR1, EEF1A1, HLA-A
Column: CTM2-15-e70415-s002.xlsx-Signature_genes_of_MPs-Unnamed_10

Genes (79): UQCRH, BRI3, PEBP1, KRT18, COXFA4, HSP90AB1, EIF3L, EIF3F, CANX, RAN, YBX1, EIF3K, UQCRFS1, EIF3E, NACA, SLC12A2, FBL, EEF1A1, PABPC1, GAPDH, BTF3, TUBA1B, FAU, SMDT1, EIF3G, NOP53, OLA1, MGST1, TMSB4X, NPM1, TOMM7, ALKBH7, TMSB10, FTL, CFL1, COX4I1, MLXIP, TPT1, EIF1, ATP5MC2, EEF2, SLC25A6, PPA1, FTH1, EIF4B, HNRNPA1, LGALS4, FKBP1A, PTMA, PPIA, EIF3D, ATP5MG, RBM47, SLC25A5, IMPDH2, IGBP1, ACTB, PPP1R1B, MDH2, CERS6, POLR1D, UBA52, PHB2, H3-3A, ATP5F1B, POMP, TKT, COMMD6, KRT8, HIGD2A, AHCY, RACK1, EEF1D, EEF1B2, HINT1, EBPL, SERF2, EIF3H, ATP5F1D
Column: CTM2-15-e70415-s002.xlsx-Signature_genes_of_MPs-Unnamed_11

Genes (47): HNRNPA2B1, GOLGB1, RBM25, ZFP36L2, ZKSCAN1, EEF1A1, DDX5, LUC7L3, RNF43, ASH1L, ITGA6, POLR2J3, SAT1, RBM39, ABCC3, TAF1D, SYNE2, VMP1, ERBB3, MLXIP, LENG8, TMSB4X, SRSF11, AKAP9, BPTF, SRRM2, S100A6, PRRC2C, ELF3, PNN, HOOK2, ARGLU1, FUS, TMSB10, PNISR, PTMA, SON, N4BP2L2, RRBP1, SLC12A2, ATRX, RSRP1, TPT1, OGT, NKTR, GCC2, DDX17
Column: CTM2-15-e70415-s002.xlsx-Signature_genes_of_MPs-Unnamed_12

Genes (48): PPIA, PRRC2C, AKAP9, MTDH, CCNL1, KTN1, PTMA, JUN, SRSF11, H3-3B, RBM39, FUS, ITGA6, WSB1, VMP1, DSP, HNRNPA2B1, HSP90B1, HSP90AB1, CD9, APP, UBC, EGFR, DDX5, EIF1, FAU, HSP90AA1, PSAP, AHNAK, PABPC1, COX6A1, SON, HSPA1B, SLC38A2, PRKDC, FTH1, DYNC1H1, EEF1A1, GTF2I, HSPA1A, ITM2B, KLF5, DST, SYNE2, SRRM2, EIF4A2, PLEC, GOLGB1
Column: CTM2-15-e70415-s002.xlsx-Signature_genes_of_MPs-Unnamed_13

Genes (51): PDIA6, PRDX4, CD9, HLA-C, TSPAN8, LAMP1, CTSB, RPN2, MGST1, SPCS2, HSP90B1, DAD1, BCAP31, P4HB, TMEM59, BSG, TMBIM6, HLA-A, SPINT2, CALR, LMAN2, MLEC, CD63, TECR, PSAP, ATP1A1, HLA-B, PERP, EPCAM, PPIB, PDIA3, CST3, ACTB, NDUFC2, B2M, KRT18, AGR2, MYDGF, LAPTM4A, EEF1A1, TMED9, ITM2B, CD99, SYPL1, MTDH, DDOST, TMED10, HSPA5, CLDN7, LGALS3BP, CYBA
Column: CTM2-15-e70415-s002.xlsx-Signature_genes_of_MPs-Unnamed_14

Genes (78): PABPC1, TPT1, ATP5MC2, GAPDH, P4HB, SLC25A3, ATP5MC3, KRT15, CNBP, DDOST, HMGN1, EIF3L, ERGIC3, COX5B, CD9, PERP, LDHB, PGK1, SYNGR2, FKBP1A, SLC25A5, KRT19, SYPL1, PFN2, RAC1, RACK1, ARPC3, NPM1, HNRNPK, FTL, ATP5F1B, CFL1, HSPA8, ACTB, EEF1A1, TMBIM6, PDIA6, GRINA, SUMO2, PSMG2, TKT, ATP6V0B, PRDX1, H3-3A, LAPTM4A, YWHAZ, PSAP, TMEM230, FTH1, LAMP1, EEF1G, HSP90AB1, SLC25A6, CTSD, PPDPF, GSTP1, TMED2, HLA-C, HNRNPF, APEX1, RHOA, TMEM59, SPINT2, ATP5F1A, BCAP31, H3-3B, EEF2, CYC1, KDELR1, PTMA, ATP1A1, BTF3, EIF3E, ALDOA, CCNI, GDI2, ACTG1, NACA
Column: CTM2-15-e70415-s002.xlsx-Signature_genes_of_MPs-Unnamed_15

Genes (77): CFTR, SRPRB, ITGB1, SPINT2, DSG2, GALNT7, LBR, PDIA6, LMAN2, LEFTY1, EPCAM, KLF5, PPIB, TSPAN6, MLXIP, SYNGR2, PDIA4, CHID1, IQGAP1, CALR, CD9, CERS6, TM9SF3, HACD3, MYDGF, LAPTM4A, TMED10, CEACAM5, TFRC, GOLIM4, TMED2, MLEC, CANX, BACE2, MTDH, MANF, RPN2, HSP90B1, BCAP31, ABHD2, TMEM205, TXNL4A, MUC5B, SEC62, LAMP1, ATP1A1, APP, DSP, PRKDC, CD46, APLP2, TMBIM6, FAM120A, CYBA, CDH1, HSPA5, TM9SF2, DDOST, GALNT3, PTMA, EIF3A, ZFP36L2, TMEM123, TRABD2A, CMTM6, SET, DNAJC10, PAFAH1B2, ACTB, PIGR, CD81, LIM2, SLC75A1, SSR1, ATP2A2, PDIA3, SLC12A2
Column: CTM2-15-e70415-s002.xlsx-Signature_genes_of_MPs-Unnamed_16

Genes (57): EZR, CAMK2N1, S100A10, AHNAK, CSTB, CLDN4, NDRG1, EPS8L1, GSN, ACTB, TACSTD2, MXD1, ACTN4, LAMA3, SLC2A1, LAMB3, YWHAZ, TMSB4X, TSPAN1, EMP1, FHL2, CD55, SLC6A8, CEACAM5, B2M, EPHA2, PLOD2, DST, CEACAM1, FTH1, MUC13, TMSB10, LMO7, SDCBP2, CYP3A5, TPT1, ERO1A, ST14, JUND, PLAUR, S100A6, LIM2, TRIM31, TM4SF1, GPRC5A, EEF1A1, MUC17, MYH14, SPTBN1, KLF6, B4GALNT3, ATP1B1, KRT8, TMBIM1, GAPDH, ACTG1, CEACAM6
Column: CTM2-15-e70415-s002.xlsx-Signature_genes_of_MPs-Unnamed_17

Genes (68): KRT18, MSLN, BCL2L1, B2M, SH3BGRL3, RHOD, CEACAM5, JPT1, KLK10, TMSB4X, PRSS3, ACTB, UBD, IL2RG, ACTG1, TNFRSF12A, SFN, RHOC, TMSB10, ITGB1, S100A6, ANXA3, S100A14, S100A16, EZR, KRT7, C4BPB, MUC17, SERPINB5, ABHD2, MYH14, CLDN7, CAMK2N1, S100A11, SDCBP2, LIM2, JUP, LMTK3, MYL6, S100A4, TPT1, MAL2, MYOF, HLA-A, KRT8, CXCL5, GPRC5A, KRT17, CCL20, RHOF, ZYX, KLK11, CEACAM6, KRT19, TMBIM1, GABRP, S100A10, HLA-B, DSG3, HLA-C, TM4SF1, CD9, MYL12B, LAMC2, IL32, TSPAN3, CLDN18, ANXA2
Column: CTM2-15-e70415-s002.xlsx-Signature_genes_of_MPs-Unnamed_18

Genes (58): HMGCS2, CD24, SLC28A2, CHP2, UGT2B17, PAPSS2, ACTB, PHGR1, CA2, FAM120A, ACTG1, HSD11B2, PRAC1, SQOR, LGALS4, LIMA1, TPT1, CA12, LCN2, KLF5, S100A14, AGR2, TMBIM6, GOLM1, LEFTY1, PLCE1, TMSB10, PKP2, LIM2, ARF4, B3GNT7, CDH17, LGALS3, CES2, SULT1B1, ATP8B1, NXPE1, MUC12, MAOA, PLA2G2A, ADH1C, SIAE, PIGR, DMBT1, S100A6, KCNN4, TMT1A, ACTR2, FAM3D, TSPAN8, S100A16, OLFM4, DSG2, TMSB4X, NXPE4, PTP4A1, SELENBP1, GALNT1
Column: CTM2-15-e70415-s002.xlsx-Signature_genes_of_MPs-Unnamed_19

Genes (50): MUC13, ACTG1, MYL6, SMIM22, SERF2, TMSB10, SAT1, GKN2, LGALS3, MUCL3, HLA-B, UBB, HLA-C, GSN, ACTB, S100A10, IFI27, KRT8, TSPAN1, CYP3A5, HLA-A, TPT1, TFF2, CA2, VSIG2, S100A6, KRT19, CYSTM1, S100P, RNASE1, PSCA, LGALS4, GKN1, CLDN18, CAPN8, SH3BGRL3, MUC5AC, PIGR, B2M, ELF3, PPDPF, TFF1, KRT18, UBC, PHGR1, MUC1, SDCBP2, TMSB4X, KRT20, FXYD3
Column: CTM2-15-e70415-s002.xlsx-Signature_genes_of_MPs-Unnamed_20

Genes (53): LRRC26, KLK1, CD63, SPINK4, EEF1A1, ENTPD8, RETNLB, MUC2, SERPINA1, MLPH, FAM3D, REP15, ATOH1, ITLN1, REG4, SERF2, AQP3, GSN, WFDC2, SH3BGRL3, TPSG1, SELENOM, KLF4, AGR2, FABP2, HLA-A, B3GNT6, B2M, NPDC1, ST6GALNAC1, S100A6, TMSB4X, LGALS4, TSPAN13, CKAP4, CREB3L1, ELAPOR1, TMSB10, HEPACAM2, SPDEF, CLCA1, XBP1, FCGBP, RASD1, PHGR1, BCAS1, TPT1, ZG16, RAP1GAP, KRT18, RAB27A, TFF3, STARD10
Column: CTM2-15-e70415-s002.xlsx-Signature_genes_of_MPs-Unnamed_21

Genes (57): HPN, KCNE2, TMSB10, B2M, TMSB4X, CST3, MIA, EEF1D, FTH1, MUC6, EIF1, PGA3, PIGR, CLU, TPT1, GLUL, PPDPF, FMOD, PDIA2, AQP5, SEC62, NACA, FAU, AGR2, BPIFB1, JUN, TFF2, SERF2, UBA52, CXCL17, RACK1, LYZ, UBB, WFDC2, CD24, PRR4, FAM3D, SLC25A6, LCN2, REG1A, ADH1C, IGFBP2, PGC, FTL, LTF, PTMA, EEF1B2, MT1G, CYSTM1, ZG16B, MSMB, SSR4, LIPF, ACTG1, GOLM1, CD74, EEF1A1
Column: CTM2-15-e70415-s002.xlsx-Signature_genes_of_MPs-Unnamed_22

Genes (50): MS4A8, CAMK2B, CACNA1A, PROX1, ERO1B, CPE, H3-3B, B2M, SCG5, BCAM, REV3L, TMEM176A, QDPR, CRYBA2, BEX1, DEPP1, TMEM176B, ACSL1, DDC, SCG2, UCP2, IFI6, HEPACAM2, EGR3, MAPRE3, UBC, PFN2, EEF1A1, PCSK1N, SCGN, EGR4, TEAD1, CHGB, MAOB, HDC, DNAJC12, TTR, EIF1, PAM, ACTB, RBP1, CHGA, GNAI1, ACTG1, KCTD12, SCG3, TPH1, TUBA1A, RHOBTB3, FEV
Column: CTM2-15-e70415-s002.xlsx-Signature_genes_of_MPs-Unnamed_23

Genes (6): COL1A1, CD68, CD79A, EPCAM, MKI67, CD2
Column: CTM2-15-e70415-s005.xlsx-Major_cell_types-Unnamed_1

Genes (7): CD163, TOP2A, CD3D, KRT18, KRT7, BANK1, DCN
Column: CTM2-15-e70415-s005.xlsx-Major_cell_types-Unnamed_2

Genes (7): MS4A1, KRT8, TYMS, KRT19, CD3E, VIM, CD86
Column: CTM2-15-e70415-s005.xlsx-Major_cell_types-Unnamed_3

Genes (7): CD4, CDH1, KRT8, CD14, RGS5, SFN, CD19
Column: CTM2-15-e70415-s005.xlsx-Major_cell_types-Unnamed_4

Genes (6): TP63, CD8A, CDH1, FCGR3A, JCHAIN, VWF
Column: CTM2-15-e70415-s005.xlsx-Major_cell_types-Unnamed_5

Genes (151): SEMA4G, HEBP1, GDF15, CGN, HLA-E, CD99, SEMA3C, LGALS9, CD47, PLA2G2A, HBEGF, CD96, COPA, MYL9, RPS19, PTPN6, TFPI, ARPC5, ITGB3BP, ANG, PTDSS1, HSPG2, THBS1, NECTIN4, EREG, GAS6, SPTAN1, ETV5, HHLA2, AGRN, S100A4, ALCAM, CCL5, LIN7C, JAG1, SERPING1, TFF2, LMAN1, ADM, LAMA5, LGALS3, NAMPT, HSPA8, BSG, ADAM9, TGFB1, CXADR, SPP1, TNFSF12, CD55, MIF, ADAM15, FAM3C, GPI, S100A10, SPINT1, CD24, GRN, NECTIN1, B2M, F13A1, AREG, APP, SIRPA, RTN4, VEGFB, SLPI, IL1B, ANXA1, LAMC2, INHBA, CD59, LAMB3, CIRBP, COL1A2, GZMB, CEACAM1, SEMA4A, TGS1, GNAI2, TXLNA, ZG16B, CALM3, CD14, AGTRAP, ARF6, GNAS, PSAP, JAML, GZMA, PSEN1, LTBP3, TFF3, PLAU, ICAM1, TIMP1, RETN, VCAN, APOE, MMP7, MMP9, VEGFA, LRPAP1, AZGP1, ADAM17, LGALS1, HMGB1, CD209, VCL, COL17A1, CCL15, ARF1, CKLF, ADAM10, TNFSF13B, HLA-F, HSPA4, LGALS3BP, CD58, MMP12, CALM1, FAM3D, A2M, COL1A1, MFGE8, MDK, SERPINE2, PKM, LGALS8, CXCL2, FABP5, HLA-A, C1QB, CXCL8, TGM2, LAMC1, F12, CLEC11A, MELTF, HLA-B, TIMP2, TIGIT, LAMA3, ANXA2, NECTIN2, CALR, ACTR2, TLN1, COL6A1, SPON2, GSTP1
Column: CTM2-15-e70415-s001.xlsx-group_1-Unnamed_2

Genes (135): MERTK, LAMP1, PLSCR1, SLC16A1, PILRB, ERBB2, TMIGD2, MET, KCNQ1, FPR3, TNFRSF21, CFTR, TLR4, ITGA5, CD151, CD82, CD2, CD74, IGF1R, RHBDF2, TNFRSF14, THBD, PTPRA, FPR2, SCARB1, CAP1, GPNMB, CCR1, KLRD1, ITGB2, SLC1A5, RAMP1, ITGB8, C1QBP, ERBB3, HAVCR2, TSPAN15, CLEC2D, TLR2, STAB1, GJB2, CD44, CD96, PLXNB2, SIGLEC10, ITGA6, PTPRK, CD33, APLP2, CD93, KLRC1, AMFR, ITGA3, JAML, RACK1, SIGIRR, LRP5, SDC2, CD36, ITGB1, LRP1, SORL1, PILRA, TGFBR2, INSR, ENG, MCFD2, ITGA1, IFNAR1, PLXNB1, LSR, KLRC2, NRP1, PTPRC, EGFR, ITGAV, SDC1, TREM1, JMJD6, CD9, DPP4, SMAP1, LILRB1, ITGAM, TIGIT, F2RL1, CD4, TFRC, SIRPA, NCSTN, CD46, IGF2R, CEACAM1, PLAUR, BAMBI, KCNN4, TREM2, LILRB2, ABCA1, NECTIN2, ADCY7, ADGRE5, STX4, CD81, C5AR1, SDC3, LPP, ST14, ITGB5, NUCLEOLIN, CD47, LRP10, SDC4, TSPAN14, SORT1, AXL, MUC1, TSPAN12, ADGRG1, TNFRSF1A, NRP2, CD63, CXADR, CD69, LDLR, EPHB2, FPR1, CXCR4, NECTIN1, TGFBR1, LRP6, TNFRSF12A, IL2RG, RXRA, ADGRE2
Column: CTM2-15-e70415-s001.xlsx-group_1-Unnamed_3

Genes (83): ANXA1, LRPAP1, GNAS, JAML, APP, LGALS9, DCN, SERPINA1, CCL5, ZG16B, TNFSF10, CALR, SERPING1, GRN, CXADR, LAMB1, ACTR2, HLA-DRA, HHLA2, LTB, HLA-C, MIF, TIMP2, S100A9, PLA2G2A, ARF1, PSAP, ARF6, VEGFA, HBEGF, CALM1, HSPA8, ADAM15, HSPG2, HEBP1, GNAI2, CD209, CGN, TFF3, SLPI, PSEN1, CD14, GZMA, PTPN6, ADAM9, MDK, PKM, HLA-A, FAM3C, CD99, CD55, TGFB1, RARRES2, HLA-B, C1QB, CD59, VEGFB, LGALS3BP, ARPC5, HMGB1, CALM3, S100A10, TNFSF13B, NECTIN2, CD40LG, CXCL8, VIM, ADAM10, LGALS1, LAMB3, S100A4, A2M, COPA, F13A1, TIMP1, NAMPT, BMP2, GDF15, RPS19, AREG, EFNB2, YBX1, HLA-F
Column: CTM2-15-e70415-s001.xlsx-group_2-Unnamed_2

Genes (71): C1QBP, TNFRSF1A, CD81, SDC3, PECAM1, CXADR, ERBB2, LILRB2, NRP1, GPNMB, TNFRSF1B, EGFR, NUCLEOLIN, CFTR, STAB1, SORT1, VIPR1, LDLR, PLSCR1, ITGA6, TSPAN15, SDC4, PTPRK, TSPAN12, JAML, SDC1, CEACAM1, INSR, KCNN4, TGFBR2, ITGA3, ADGRE5, SMAP1, TSPAN14, PTPRA, TFRC, ITGB1, ACVRL1, CCR6, LAMP1, CD63, CD2, F2RL1, CD82, CXCR4, KCNQ1, CD74, PTPRC, CLEC2D, MET, CD9, NOTCH1, TMIGD2, CD68, CD96, CD3D, APLP2, PILRA, LPP, PARD3, C5AR1, CD4, COLEC12, LRP1, CD44, ERBB3, ACTR2, FPR3, SLC1A5, CD47, CMKLR1
Column: CTM2-15-e70415-s001.xlsx-group_2-Unnamed_3

Genes (72): ACTR2, LAMA3, CD47, LGALS3, CCL5, VIM, IL26, LTB, PCSK1N, VEGFA, HBEGF, CD40LG, MMP7, GRN, CD55, LAMC2, BMP7, FAM3C, TIMP1, ARF6, ANXA1, MDK, GZMB, CXCL16, BAG6, CD99, HLA-A, TGFB1, LAMC1, NCR3LG1, LGALS1, CXADR, LAMB3, COPA, TIMP3, HMGB1, CALM3, HLA-B, HSPA8, GAL, COL9A3, ALCAM, CALR, CALM1, GNAI2, HLA-DRA, APP, TFF3, PKM, JAML, NECTIN1, NECTIN2, ADAM10, ARPC5, S100A4, CD58, PSEN1, HLA-DRB1, TNFSF10, SIRPG, ZG16B, MIF, TLN1, CXCL14, CD96, CCL20, ARF1, CDH1, CKLF, LGALS9, GZMA, CD59
Column: CTM2-15-e70415-s001.xlsx-group_4-Unnamed_2

Genes (54): NCR3, PTPRC, JAML, ACTR2, PTPRA, CD44, CD69, CD6, ADGRE5, ITGB5, CXADR, LAG3, CD9, NECTIN1, CD81, CD96, APLP2, CLEC2D, CXCR6, TNFRSF1A, IGF1R, KCNN4, SDC4, SDC1, HLA-DPA1, CCR6, CD3D, KCNQ1, PILRB, CXCR4, PARD3, TNFRSF14, ITGB1, TNFRSF1B, LPP, CD63, F2RL1, PVR, LDLR, EGFR, ERBB2, NUCLEOLIN, CD74, CD82, INSR, SIRPG, ERBB3, CD2, LRP1, CD47, GPR171, LRP6, IGF2R, SMAP1
Column: CTM2-15-e70415-s001.xlsx-group_4-Unnamed_3

Genes (144): HLA-B, APOE, HLA-DRB5, GNAS, PTPN6, LAMA3, F11R, GSTP1, THBS1, HLA-C, SPON2, TGFB1, CALR, HLA-E, AREG, TGM2, SEMA4D, S100A4, ACTR2, MIF, SPTAN1, GNAI2, LTB, CDH1, NAMPT, COL6A2, TNFSF9, COL18A1, FN1, ADM, LTF, CLEC2B, VEGFB, COL8A1, LGALS3, HLA-DPB1, GZMB, B2M, MDK, CD55, COL14A1, COL6A3, ARPC5, VIM, GPC3, CALM1, LAMC1, HLA-DRA, GRN, PLAU, GPI, CEACAM5, VGF, VEGFA, TNF, LAMB1, HMGB1, MXRA5, ADAM17, COL1A2, MYL9, PTDSS1, AGRN, TXLNA, TPSAB1, FBN1, ZG16B, PSAP, ADAM10, COL4A5, CD99, COL3A1, ADAM28, CIRBP, GZMA, COL1A1, INHBA, HLA-DPA1, TIMP1, LGALS9, COL5A2, TFF2, CALM3, CXCL16, SERPINE1, ARF6, HLA-DRB1, COL5A1, PTGS2, TIMP3, CD40LG, LUM, CD59, TFF3, AGTRAP, HSPA8, ADAM9, CXCL12, LAMA4, VCAM1, COL6A1, CCL5, LGALS3BP, THBS2, BSG, VTN, RTN4, NECTIN2, COL4A1, TGFB3, HLA-F, C3, COPA, HLA-A, NID1, APP, ADAM15, IFNG, AIMP1, JAG1, LAMB3, CLEC11A, MIA, COL16A1, COL12A1, ADAM12, HBEGF, VCAN, GDF15, HSPG2, PLTP, LAMB2, LGALS1, ICAM1, PKM, FBLN1, TLN1, ANXA1, ITGB2, TIMP2, TPSB2, COL4A2, ALCAM, FAM3C
Column: CTM2-15-e70415-s001.xlsx-group_5-Unnamed_2

Genes (94): IGF2R, ADGRE2, ERBB3, ACTR2, F2RL1, KLRF1, CD6, MUC1, PTPRA, JMJD6, CD69, EGFR, RACK1, ENG, SDC4, CXCR4, PLXNB2, CD99L2, APLP2, CD63, CD44, PLAUR, TREM1, TNFRSF14, DDR1, TRADD, F2R, IFITM1, ITGA3, RPSA, NRP2, SPN, HLA-DPA1, CXCR6, LAMP1, LPP, ITGB2, KLRG1, SLC16A1, SLC1A5, TNFRSF1B, EPHB2, SMAP1, PTPRC, CD74, LAG3, CD47, IL2RG, ITGB5, SDC2, LSR, TGFBR2, VASN, FAS, NRP1, CD8A, CD9, VSIR, CXCR3, TNFRSF1A, CD82, ADGRE5, KLRD1, CD96, CD8B, GJB2, NTRK1, LDLR, BTN3A2, ITGB1, ITGA1, ITGAV, PLXNB1, GPC1, ADGRG1, KCNN4, UNC5B, NUCLEOLIN, ERBB2, IL33R, CD46, THY1, ADRB2, CD2, ABCA1, CLEC2D, ITGA5, CD81, CD40, STX3, ITGA4, DDR2, CAV1, LRP1
Column: CTM2-15-e70415-s001.xlsx-group_5-Unnamed_3

Genes (99): SEMA4D, FAM3C, CALM1, CD99, FBLN1, HLA-DPA1, GNAS, F11R, LAMC1, IL16, LTB, CD58, S100A8, ADAM9, SLPI, HLA-E, HMGB1, MYL9, ACTR2, S100A4, HSPA8, AGRN, HLA-F, VIM, LMAN1, ADAM17, CD59, LGALS3BP, LAMA3, FADD, SPTAN1, VEGFA, LAMA5, HLA-C, DEFB1, PTDSS1, PSAP, HLA-DRA, TIMP3, GNAI2, LTA, PODXL2, HLA-B, PKM, CD96, ADAM15, COL4A5, TGFB1, PLAU, AGTRAP, JAG1, ARPC5, ENTPD1, TIGIT, CCL5, HBEGF, S100A9, APP, COPA, NECTIN1, HLA-DMA, PTN, PTPN6, LGALS9, CXCL14, C1QB, LAMC2, ALCAM, LGALS1, ANXA1, RTN4, SIRPG, HLA-A, BMP7, WNT7B, CALM3, CD55, GRN, CALR, LAMB3, MDK, TIMP1, LRPAP1, HLA-DRB1, CXCL16, MIF, AREG, HLA-DQB1, GZMA, PSEN1, LGALS3, NECTIN4, TNFSF10, ADAM10, ARF6, NECTIN2, CLEC11A, CD47, HSPG2
Column: CTM2-15-e70415-s001.xlsx-group_6-Unnamed_2

Genes (86): TSPAN17, CD47, TNFRSF1B, S1PR4, LRP1, TSPAN15, CD74, CAV1, CD69, ADGRE5, KCNN4, ITGB2, CD4, CD3D, TRADD, LAMP1, CD9, SMAP1, ITGAV, JMJD6, SIRPG, ITGB1, APLP2, PDCD1, FGFR2, SDC1, CD82, SLC1A5, IGF1R, SORL1, NUCLEOLIN, PARD3, CD6, NECTIN1, NECTIN2, ADORA2B, PTPRC, C1QBP, SDC4, PLXNB2, F2RL1, SELL, TNFRSF1A, LTBR, ADRB2, CD40, LPP, ITGA3, MCFD2, S1PR1, CD2, CD81, TMED5, CELSR1, CD63, CD44, CXCR4, PTPRK, FAS, PTPRA, CLEC2D, TSPAN14, LRP10, CXCR6, ERBB3, MET, GJB2, CD8A, RACK1, TNFRSF14, ACTR2, ERBB2, SCARB1, GPNMB, CD96, EGFR, CXCR3, CCR6, THBD, LAG3, CD46, ITGB8, TIGIT, TSPAN5, LDLR, PLD1
Column: CTM2-15-e70415-s001.xlsx-group_6-Unnamed_3

Genes (65): ARPC5, PKM, MIF, CDH1, NECTIN2, LGALS9, LGALS1, CD99, APP, VEGFA, TIMP1, CXADR, TIGIT, AGRN, LAMC2, CD55, FAM3C, GAL, GRN, ADAM15, HSPA8, ADAM10, S100A4, ZG16B, NAMPT, TFF3, PSEN1, ARF1, GZMB, FASLG, HLA-A, LGALS3, CXCL16, ALCAM, CEACAM5, ARF6, HSPG2, ADAM9, HMGB1, CCL5, VIM, HLA-DRA, ACTR2, TLN1, CEACAM1, CD47, JAML, CALM3, CD59, LGALS3BP, SIRPG, COPA, GZMA, CALM1, RTN4, SLPI, IFNG, CD58, HLA-DQB1, HLA-F, MDK, LAMB3, SEMA4D, PLA2G2A, S100A9
Column: CTM2-15-e70415-s001.xlsx-group_7-Unnamed_2

Genes (52): CD44, CXADR, CLEC2D, F2RL1, SMAP1, NECTIN2, CD96, MET, CD63, NUCLEOLIN, KCNN4, HLA-DPA1, SDC4, CXCR6, CXCR4, ITGB2, KCNQ1, SIRPG, LAMP1, PTPRC, JAML, CD6, GJB2, ERBB3, PDCD1, PLXNB2, PLSCR1, TNFRSF1B, CD81, CD8B, HAVCR2, TNFRSF1A, LDLR, ADGRE5, ITGA4, SDC1, ITGB1, CD2, ITGB5, CD74, INSR, IGF2R, CD47, TNFRSF10B, HMMR, ERBB2, APLP2, CD8A, TIGIT, LAG3, CD69, TSPAN14
Column: CTM2-15-e70415-s001.xlsx-group_7-Unnamed_3

Genes (49): CADM3, PTGIS, TGFBR3, RAMP2, SLPI, AIF1L, SLIT3, CILP, CHRDL1, C3, TPPP3, IGSF10, PI16, PLA2G2A, GSN, PCOLCE2, TNXB, SFRP1, MGP, PLAC9, NPR1, GPX3, AOX1, IGFBP6, CCN5, MGST1, SCARA5, VEGFD, EFEMP1, OGN, CFD, PPL, CPVL, ADH1B, VIT, MFAP5, CLU, SHISA3, C16orf89, CLDN11, CD34, ADAMTSL4, IL18, XPNPEP2, ITM2A, CCDC80, DCLK1, CLEC3B, APBB1IP
Column: CTM2-15-e70415-s007.xlsx-Fibroblasts_clusters_degs-TableS6_The_DEGs_of_fibroblasts_clusters

Genes (49): RARRES1, PLA2G2A, ICAM1, CLCF1, CXCL2, GCH1, CCDC80, SEMA4A, ZFP36, IER3, MFSD2A, CYB5D1, KLF4, HSPB8, GEM, FGF7, MEDAG, BDKRB1, MYC, PTGS2, NFATC1, C3, PTX3, NR4A3, HSPB6, AKR1C1, IGF1, CHRDL2, C7, FOSB, GPRC5A, CFD, LIF, MGST1, ARC, CYP1B1, TNFAIP2, KDM6B, EGR3, NR4A1, MGP, FOSL1, CLU, IL6, HAS1, CCL2, XPNPEP2, COL4A4, SFRP1
Column: CTM2-15-e70415-s007.xlsx-Fibroblasts_clusters_degs-Unnamed_1

Genes (51): LY6H, SHISA3, SLIT2, SPARCL1, C1QTNF7, SNCA, NDRG2, CPVL, CXCL12, KCNN3, NFASC, SCUBE2, OGN, RAMP1, APOD, DPT, MBP, MATN2, ADAMTSL3, THBS4, GSN, ANGPTL1, NRK, CD34, C7, C1QTNF3, SPRY1, NFIB, SERPINA3, ADH1B, VIPR2, SCN7A, SOX15, IGF1, PDE1A, HSPB6, NFIA, PID1, SMOC2, C2, FRMD3, JAM2, CCDC80, IQGAP2, ABCA9, P2RY1, MGP, ARHGEF26, SPRY2, COLEC11, SERPINE2
Column: CTM2-15-e70415-s007.xlsx-Fibroblasts_clusters_degs-Unnamed_2

Genes (49): SLC29A1, ALDH1A1, ABCA8, EFHD1, ADIRF, PTCH1, ADAMTSL3, MEOX2, NR2F2, SCN7A, SOX15, SPARCL1, ABCA10, FRZB, GPC3, SFRP4, EPHA3, TSPAN8, OMD, C1QTNF2, CDO1, ABLIM1, FGL2, THBS4, IGFBP7, CAPN6, MGP, HSD11B1, GSN, HEYL, OGN, PTCH2, CD34, OSR1, LEPR, FOXS1, ARHGDIB, NDRG2, MAOB, ABCA9, APOD, CLDN1, ITM2A, NRXN2, C3, PAK3, COXFA4L2, MATN2, C7
Column: CTM2-15-e70415-s007.xlsx-Fibroblasts_clusters_degs-Unnamed_3

Genes (49): SMPDL3A, CP, PDE3B, ADGRL3, CXCL1, RGS5, PRSS12, P2RY14, CCL2, EDIL3, CHL1, PTGER4, APOE, FABP5, FGFR2, HAPLN1, STMN2, CCL11, C4A, ADAM28, HAAO, PDK4, PAPPA, GRK5, TCF21, NDNF, TFPI2, CXCL14, A2M, ABCA8, ADAMDEC1, FGFR4, TSPAN2, PLPP3, CFD, ITGA8, APOC1, OTULINL, CCL13, FMO3, PLPP1, PTGDS, CCL8, CRYBG3, CTSC, RBP5, CYGB, PTGER2, ADH1B
Column: CTM2-15-e70415-s007.xlsx-Fibroblasts_clusters_degs-Unnamed_4

Genes (47): RCSD1, ADAMTS9, CXCL14, NSG1, EMID1, PDGFD, VSTM2A, NCAM1, F3, NRG1, ADGRL3, ENHO, DMKN, GMFG, TSPAN12, AGT, COL4A5, PROM1, PTGER2, HSD17B2, TRPA1, CXCR4, ALKAL2, WFDC1, PTCH1, FBN2, PLAT, DDHD1, TSPAN33, PCSK6, TSLP, COL4A6, SOX6, PPP1R14A, SEMA4D, F2RL2, LDLRAD4, EDNRB, C5, DLL1, DEFB1, INSC, TM4SF1, BMP4, BMP5, WNT4, LAMA5
Column: CTM2-15-e70415-s007.xlsx-Fibroblasts_clusters_degs-Unnamed_5

Genes (51): SNX10, THBS2, TENM4, LRRC15, MFAP2, KIAA1217, MMP14, PLPP4, MAFB, SDC1, PDGFRL, FAP, COL1A1, MDK, GOLM1, COL3A1, HSPA6, COL1A2, ADAM12, RNF144A, ARL4C, C1QTNF6, FN1, SPARC, COL11A1, CTSK, CTHRC1, MMP13, HSPA1A, DERL3, POSTN, TENM3, EGFL6, SLC12A8, C6, HSPA1B, HTRA1, GJB2, DSG2, SFRP4, KIF26B, MMP11, ANTXR1, AEBP1, COL10A1, ITGB5, PODNL1, HOPX, CMTM8, IGF2, RGS16
Column: CTM2-15-e70415-s007.xlsx-Fibroblasts_clusters_degs-Unnamed_6

Genes (51): IFIT3, IFI27, OAS3, CTHRC1, GBP1, MMP11, PSMB9, CXCL11, EGFL6, IL18BP, LGALS9, RSAD2, IFIT2, PARP14, IFI44L, RIGI, OASL, ISG20, CMPK2, OAS2, STAT1, HERC5, IRF7, ISG15, BST2, IFI6, CXCL10, TAP1, GMPR, NFE2L3, ETV7, GBP4, MX1, IFI30, OAS1, IDO1, C7, XAF1, LAP3, IFIT1, SECTM1, IFIH1, IFITM1, EPSTI1, USP18, UBD, TNFSF13B, MX2, HERC6, WARS1, GBP5
Column: CTM2-15-e70415-s007.xlsx-Fibroblasts_clusters_degs-Unnamed_7

Genes (49): COL18A1, ANO1, LIMD2, MMP28, GUCY1A2, LAMP5, HEY2, S1PR3, DERL3, BGN, B3GNT2, GUCY1A1, COL5A3, HEYL, CST1, PDGFRB, UNC5B, GRP, SPARC, GUCY1B1, PRSS23, SPON2, GPM6B, COL1A1, BPGM, MEST, PTP4A3, ANGPT2, MMP11, POSTN, NOTCH1, TNFRSF21, OLFM2, HES4, ADAMTS12, NOTCH3, NREP, MYO1B, EDNRA, CDKL5, SLC1A4, HTRA3, LGALS9, OLFML2B, ZNF469, ID4, HEY1, JAG1, AFAP1L2
Column: CTM2-15-e70415-s007.xlsx-Fibroblasts_clusters_degs-Unnamed_8

Genes (51): AKR1B1, CACNA2D3, CEMIP, UPP1, EVA1A, STC1, MMP1, IL6, AMPD3, CXCL1, PTPRN, CSF3, SLC16A3, TREM1, ETV4, COXFA4L3, ASPHD1, SLC2A6, COL7A1, GK, IL13RA2, CHI3L1, CXCL6, MSX2, STC2, CXCL5, IL7R, CD82, MASP1, C9, MME, HMGA1, IL11, TNFRSF11B, MT2A, SLC26A6, TWIST2, CA12, WNT5A, POU2F2, ADM, TNC, CXCL3, IL24, MMP3, TBX3, LAMC3, SERINC2, CXCL8, SMOX, TMEM132A
Column: CTM2-15-e70415-s007.xlsx-Fibroblasts_clusters_degs-Unnamed_9

Genes (50): LIMS2, CENPV, TIMP3, NUAK1, VSNL1, COL10A1, SPARC, TNFRSF12A, ACTB, COL1A1, COL12A1, CDH2, CTHRC1, AMIGO2, COL11A1, ACTG2, PDLIM7, PLPP4, COL5A1, TPM1, CNN2, SUGCT, CNN1, ANOS1, SYTL2, SPOCD1, COL3A1, COL1A2, ST6GALNAC5, SDC1, MYL9, THBS2, POSTN, ADAM12, C5orf46, TAGLN, HSD17B6, KIF26B, TPM2, ALDH1B1, CSRP1, FN1, ACTA2, FLNA, INHBA, GJB2, PYCR1, ADAMTS6, C12orf57, SCT
Column: CTM2-15-e70415-s007.xlsx-Fibroblasts_clusters_degs-Unnamed_10

Genes (48): AOC3, SGCA, SYNM, MYH11, LMOD1, ACTA2, PRUNE2, PGM5, PTP4A3, RBPMS2, SLC25A4, SYNPO2, MYOCD, HSPB7, SLC38A1, RIC3, MYLK, HACD1, CSRP1, SPEG, MYL9, CNN1, MCAM, KCNMA1, TMOD1, ECRG4, SACK1D, DES, WFDC2, ACTG2, PPP1R12B, TAGLN, VWA1, TSPAN15, KCNMB1, PPP1R14A, TCEAL2, PCP4, SMTN, TYRP1, SLMAP, CRYAB, HSD17B6, JPH2, CKB, PLN, SORBS1, DTNA
Column: CTM2-15-e70415-s007.xlsx-Fibroblasts_clusters_degs-Unnamed_11

Genes (50): NUF2, PRC1, TK1, KIF2C, KIF20A, CEP55, SGO1, RRM2, DEPDC1, KIFC1, KIF11, CDCA5, PIMREG, CDCA3, CENPF, ASPM, MYBL2, SKA1, AURKB, TPX2, CCNB2, SKA3, HMMR, BUB1, KNL1, NCAPG, PCLAF, CENPM, BUB1B, SPC24, MKI67, ASF1B, DLGAP5, ANLN, PRR11, CCNA2, CKAP2L, PBK, BIRC5, TOP2A, SPC25, TROAP, CDC45, CENPA, UBE2C, CDC20, GTSE1, PKMYT1, PLK1, SHCBP1
Column: CTM2-15-e70415-s007.xlsx-Fibroblasts_clusters_degs-Unnamed_12

Paper: PMC12336674
